Source: Rummagene, which extracts columns of genes from supplementary tables. Genes are given as human symbols even where the study used another organism, and not in the table's order.

Genes (217): HHATL, SLC31A2, FHDC1, CPEB1, RRM2, NTSR2, SPOCK2, PACSIN1, CHN1, NCAPH, CDCA7, PMP2, SEC14L5, SNCAIP, BHLHE22, TUBA1C, TNFSF13B, SLN, ENPP5, MT1G, MCM10, SV2B, MEX3B, EGR1, SCRT2, AUTS2, TMEM144, NPPA, TTK, KIF18A, NIPAL4, SCN4B, RXFP1, CCBE1, PIMREG, DTL, IRAG2, ITPKA, SOX11, STYK1, STEAP2, PHYHIP, MELK, SRGAP1, MT1M, SMIM43, CALB1, STK32B, KRT17, DRAXIN, SLC60A1, DGKB, FBXO2, KCNK1, SLC44A5, BACH2, VCAN, NUF2, ALDH1A1, NHSL1, HHIP, CRHBP, RAI14, RPRM, GPR83, CEP55, GJB6, ADCYAP1, STXBP5L, PKD2L1, TAC3, BCAS1, KRTAP10-6, CXCL14, VSNL1, CDC45, CCK, MEX3A, CA10, CEBPB, WSCD2, CPM, DBNDD2, ARRDC2, PPP1R14A, FBN3, ZNF385B, HTR5A, SPOCK3, CCNA2, CENPF, NNAT, LPAR2, OTOGL, FGFBP3, COL24A1, CENPU, PROM1, EFHD1, CLMP, ICAM5, SLC12A5, ALDOC, DPYSL3, EVI2A, DLGAP5, FOXM1, PLAAT3, MOG, CFAP52, SOWAHA, S1PR5, CST3, NCAPG, CCNB2, DAAM2, SINHCAF, BUB1, PCSK9, RBP7, KLHL14, YBX1, PCDH20, TICRR, COX7A1, IPCEF1, CYP26B1, ME1, BBOX1, PLLP, AGT, CLDN10, SKA3, PADI2, HTR2A, GPR158, MGP, NT5E, CDH9, CDK1, CX3CL1, MRAP2, ERBB3, OMG, EZH2, PARD6G, GPC2, LEMD1, CA11, NUSAP1, THBS1, SSTR1, TUBA4A, POPDC3, NSUN7, TTC28, MYCN, WEE1, CRACD, GLI3, STAT4, BHLHE40, MET, INSM1, GRAMD2B, PRKCB, THBS4, CRYAB, FNDC1, EPHX4, BIRC5, VASH2, COL1A1, SLC35F3, PCLAF, IFIT2, TAMALIN, MKI67, RSPO3, PLA2G5, SPARCL1, LIPG, SERPINF1, GABRG1, NECAB1, VGF, ABTB3, TOX3, SLC5A11, SOX4, BCL2L2, THSD7B, HLF, TNNT2, RAMP1, KCTD8, EHD3, ASPA, ZNF695, ZNF300, ARK2C, IFIT1, IGSF3, TESC, TMEM125, KRT222, DACT1, SMC4, ERMN, PPP1R17, HBG1, NTF3, XK, PXDN, FNBP1L, CSRP2, MAP7
Column: Data_Sheet_2.xlsx-fetal-V1
Caption: PFC gene interaction with age, and to identify the peak period of PFC development. **Supplementary Table 1**  Click here for additional data file

Genes (201): FOXM1, BCAS1, KLF9, KCNK1, RSPO2, OMG, CRACD, BACH2, SLC44A5, HMGA2, TEX29, DACT1, CA10, CCNB2, ERMN, SPARCL1, TAMALIN, ITPKA, SLC12A5, BHLHE40, LGI3, EFHD1, ZNF695, IRAG2, MOG, MT1M, CENPF, CPM, KIF15, SLC35F3, ME1, NSUN7, COL3A1, PACSIN1, TESC, MYH11, TOX3, FBN3, OPALIN, PWWP3B, GJB6, THEMIS, CARTPT, SLC60A1, PNLDC1, SV2B, PLAAT3, PAH, F2R, EZH2, CEP55, DRAXIN, NUF2, ETNPPL, STXBP5L, AIM2, CHN1, NCAPH, MELK, RAPGEF4, MN1, PKD2L1, TNNT2, IGSF3, PPP1R14A, PHYHIP, MEX3A, BBOX1, NT5E, MAP7, FNBP1L, SPOCK3, PROM1, BIRC5, SLA, PADI2, NPPA, MEX3B, PPP1R17, RGS4, STEAP2, LPAR2, HJURP, KRT222, RAMP1, NEUROG2, WEE1, SOWAHA, SNCAIP, CCK, CRH, KCNS1, VASH2, CSRP2, NECAB1, HHATL, COL24A1, SPOCK2, GRAMD2B, KRT17, AQP4, EOMES, TTK, VSNL1, PCLAF, CRYAB, LIPG, CLMP, BHLHE22, TAC3, ICAM5, PLLP, PLA2G5, SEC14L5, FBN2, VIP, CEBPB, ALDH1A1, EPHX4, SMC4, SSTR1, CNDP1, STYK1, TF, LPL, NHSL1, CXCL14, KCTD8, PLP1, CX3CL1, ZNF385B, CD24, STK32B, TMSB15A, RBP7, GLDN, SMIM43, NTF3, CRACDL, LMNB1, MET, MT1E, S1PR5, RCAN2, MCM10, TNFSF13B, TUBA4A, TUBA1C, NIPAL4, HSPB3, PTX3, HTR5A, HBG1, HSPA2, CREG2, ZNF300, KLHL14, IPCEF1, CENPU, NEFL, HLF, WIF1, DLGAP5, MOBP, GPC2, CDK1, IFIT1, DAAM2, BCL2L2, NPR3, FBXO2, PMP2, NUSAP1, GABRA1, NEFH, CRHBP, CLDN10, GLRA2, SOX11, SCN4B, EGR1, BUB1, GPR158, EGR3, KIF18A, NNAT, PCDH20, RSPO3, CDC45, ARK2C, INSM1, CDH9, TMEM144, MKI67, EVI2A, CCBE1, TRHDE, HSPB8, NTSR2, ALDOC, PCSK1
Column: Data_Sheet_2.xlsx-fetal-V2
Caption: PFC gene interaction with age, and to identify the peak period of PFC development. **Supplementary Table 1**  Click here for additional data file

Genes (228): NTF3, TAC3, VSNL1, TTK, TAMALIN, PKD2L1, PLA2G5, CST3, PLLP, HTR2A, SCRT2, KCTD8, HLF, LGI3, TMEM144, DRAXIN, HHIP, CA11, MKX, SLC35F3, PHYHIP, TESC, CCK, ADCYAP1, ZNF695, SEC14L5, CLDN10, WEE1, CX3CL1, CALB1, XK, TNNT2, BHLHE22, AGT, SCN4B, FOXM1, CFAP52, NHSL1, PARD6G, CYP26B1, PCLAF, NIPAL4, RAI14, HHATL, SSTR1, SMIM43, CEP55, TUBA1C, SOX4, PRKCB, NSUN7, CRHBP, VASH2, SRGAP1, AIM2, GPC2, MRAP2, PIMREG, TRHDE, SV2B, DBNDD2, CDCA7, GLI3, THBS1, CEBPB, KCNK1, RAMP1, MET, NTSR2, KRT17, KLHL14, MAP7, VGF, DPYSL3, CENPF, LPL, SPOCK3, EVI2A, SERPINF1, PCDH20, FHDC1, NPPA, PLAAT3, TNFSF13B, NNAT, CRACD, MKI67, BCAS1, APOD, RSPO3, GABRG1, EHD3, POPDC3, ENPP5, TUBA4A, CDH9, DGKB, NUF2, ERMN, MOG, COX7A1, PPP1R17, SLC5A11, COL24A1, FNDC1, MYCN, BUB1, SLC12A5, CRYAB, HTR5A, FBN3, PADI2, EFHD1, PNLDC1, CENPU, ALDOC, NCAPG, YBX1, CSRP2, INSM1, KIF18A, AUTS2, WIF1, SLN, ICAM5, MCM10, KRTAP10-6, PROM1, VCAN, CCBE1, SOWAHA, PMP2, MT1G, SKA3, GABRA1, CCNA2, CCNB2, COL1A1, SNCAIP, THSD7B, CDC45, RPRM, RBP7, HBG1, FNBP1L, EPHX4, BIRC5, ERBB3, LPAR2, RXFP1, GPR158, CA10, IFIT1, ITPKA, CLMP, ZNF300, STAT4, ASPA, SLC31A2, FBXO2, CXCL14, DLGAP5, NT5E, KRT222, SOX11, CRH, STXBP5L, PXDN, GRAMD2B, BHLHE40, OTOGL, GJB6, IRAG2, MT1M, FGFBP3, ME1, TOX3, NUSAP1, IGSF3, SPOCK2, SPARCL1, EGR1, NECAB1, LEMD1, CDK1, EZH2, TICRR, CPEB1, ZNF385B, SLC60A1, DAAM2, PACSIN1, GPR83, OMG, STK32B, IPCEF1, STEAP2, NEFH, STYK1, ABTB3, ARK2C, S1PR5, KIF15, MELK, CPM, DACT1, TTC28, DTL, ARRDC2, ALDH1A1, BBOX1, BCL2L2, RRM2, NCAPH, IFIT2, MEX3A, SINHCAF, SMC4, MEX3B, TMEM125, WSCD2, SLC44A5, CHN1, PCSK9, MGP, HMGA2, PPP1R14A, THBS4
Column: Data_Sheet_2.xlsx-infant-V1
Caption: PFC gene interaction with age, and to identify the peak period of PFC development. **Supplementary Table 1**  Click here for additional data file

Genes (210): SNCAIP, HSPA2, CLDN10, HBG1, PLAAT3, MT1E, RCAN2, ITPKA, IPCEF1, GLDN, SPARCL1, AIM2, CEBPB, KCNS1, GRAMD2B, OPALIN, RRM2, PWWP3B, GLRA2, ETNPPL, SEC14L5, BCAS1, TTK, CX3CL1, ERMN, PLP1, DLGAP5, STYK1, CCBE1, CRACDL, EFHD1, XK, LPL, KRT17, CRHBP, PLLP, PAH, MKI67, NEFL, CENPF, LEMD1, WEE1, CXCL14, PKD2L1, LGI3, STEAP2, CARTPT, NEFH, FBN3, CLMP, ALDOC, PNLDC1, OMG, SPOCK3, RBP7, PCSK1, HLF, SLC35F3, CDH9, SPOCK2, DACT1, MEX3A, IQGAP2, NSUN7, MRAP2, EOMES, VCAN, MYCN, KCNK1, EGR3, KRT222, SLC44A5, PADI2, THEMIS, HMGA2, LIPG, SOWAHA, EGR1, KLHL14, ARK2C, ZNF695, TAC3, PHYHIP, RSPO3, BCL2L2, FGFBP3, SMC4, SLA, NIPAL4, MT1M, KIF18A, MN1, INSM1, NNAT, CCK, TF, PROM1, BIRC5, NPPA, KCTD8, KIF15, BACH2, AQP4, ZNF300, PTX3, DPYSL3, EVI2A, TEX29, HSPB3, FNBP1L, CENPU, PACSIN1, MCM10, GABRA1, CD24, CDK1, NT5E, SV2B, PLA2G5, ME1, BBOX1, NTF3, ICAM5, TUBA4A, BHLHE22, NHSL1, PCLAF, BHLHE40, NEUROG2, BUB1, MELK, NUF2, DAAM2, CRYAB, HTR5A, TNFSF13B, COL24A1, GJB6, NCAPH, RGS4, NUSAP1, WIF1, RAMP1, SSTR1, MEX3B, CPM, SLC12A5, RSPO2, CNDP1, S1PR5, NTSR2, SOX11, TUBA1C, ALDH1A1, HHATL, FBXO2, VSNL1, KLF9, PMP2, CREG2, CDC45, MOG, SMIM43, TMSB15A, TNNT2, CRACD, GPC2, LMNB1, CSRP2, NPR3, RXFP1, HSPB8, TESC, MAP7, LPAR2, STK32B, TAMALIN, IFIT1, F2R, EZH2, ZNF385B, TMEM144, SCN4B, MYH11, TOX3, SLC31A2, PCDH20, TRHDE, IRAG2, HJURP, DRAXIN, MET, RAPGEF4, STXBP5L, CEP55, PPP1R17, CRH, MOBP, PPP1R14A, VASH2, IGSF3, NECAB1, CA10, VIP, CCNB2, GPR158, COL3A1, FOXM1, CHN1, SLC60A1
Column: Data_Sheet_2.xlsx-infant-V2
Caption: PFC gene interaction with age, and to identify the peak period of PFC development. **Supplementary Table 1**  Click here for additional data file

Genes (224): CLDN10, TTC28, WEE1, WSCD2, NIPAL4, PCLAF, XK, ADCYAP1, MYCN, SKA3, CEBPB, CA10, SLC44A5, CYP26B1, ZNF385B, SCRT2, KIF18A, IGSF3, CENPU, STXBP5L, BIRC5, BUB1, BCL2L2, FGFBP3, NTSR2, ERBB3, CALB1, PPP1R14A, NT5E, LPAR2, CLMP, TESC, COL24A1, NHSL1, DTL, CREG2, STYK1, RAMP1, CCNB2, DAAM2, RAI14, ZNF311, ABTB3, MT1M, NSUN7, IFIT2, OMG, BHLHE40, ZNF300, TTK, MKX, MAP7, VGF, SMC4, SINHCAF, RBP7, RPRM, PLLP, CRH, SMIM43, TRHDE, CX3CL1, FHDC1, TNFSF13B, MET, DBNDD2, NUF2, ME1, RRM2, HMGA2, MKI67, INSM1, POPDC3, LGI3, GPC2, MRAP2, STAT4, SERPINF1, GJB6, SNCAIP, FBXO2, SCN4B, PROM1, EZH2, HTR2A, RXFP1, SLC12A5, GABRA1, ERMN, FBN3, CPEB1, ITPKA, TOX3, PACSIN1, KRT222, CXCL14, SOX11, HBG1, GABRG1, GPR158, SRGAP1, PIMREG, APOD, SPARCL1, FNBP1L, GPR83, MELK, FNDC1, PLAAT3, NECAB1, BHLHE22, PCDH20, NUSAP1, NPPA, MT1G, SLC5A11, KCNK1, MEX3A, ENPP5, IPCEF1, BCAS1, SPOCK3, NTF3, NCAPG, STEAP2, DACT1, RSPO3, PARD6G, DPYSL3, PCSK9, CDCA7, DRAXIN, AUTS2, GLI3, CSRP2, PXDN, TMEM125, LEMD1, CRACD, NCAPH, KRT17, MGP, SPOCK2, PWWP3B, DGKB, ICAM5, IRAG2, ALDOC, SOX4, THSD7B, CRYAB, HSPA2, HHIP, NEFH, HLF, YBX1, S1PR5, VASH2, ASPA, HTR5A, CPM, SELE, SV2B, COL1A1, TUBA1C, EFHD1, THBS1, TICRR, EHD3, STK32B, KIF15, CCK, HHATL, PPP1R17, PLA2G5, THBS4, CDH9, PRKCB, MOG, SLC35F3, TMEM144, TNNT2, SLC31A2, CCNA2, PMP2, CDC45, CST3, TUBA4A, BBOX1, MEX3B, CA11, PKD2L1, CEP55, OTOGL, ALDH1A1, VSNL1, DLGAP5, VCAN, KCTD8, SSTR1, COX7A1, CENPF, ARRDC2, CFAP52, CCBE1, TAMALIN, PADI2, RAPGEF4, TAC3, CDK1, ARK2C, SEC14L5, AGT, IQGAP2, GRAMD2B, EVI2A, KLHL14, EGR1, PNLDC1, PHYHIP, FOXM1, MCM10, IFIT1, EPHX4
Column: Data_Sheet_2.xlsx-child-V1
Caption: PFC gene interaction with age, and to identify the peak period of PFC development. **Supplementary Table 1**  Click here for additional data file

Genes (209): MYCN, FGFBP3, CARTPT, ZNF385B, CDC45, F2R, PLP1, CA10, KCTD8, TTK, PADI2, STEAP2, HTR5A, NCAPH, AIM2, RXFP1, CRH, CEP55, CPM, ERMN, SCRT2, IRAG2, NEFL, MAP7, VSNL1, FBXO2, CNDP1, MEX3B, SCN4B, SOWAHA, CRACDL, MELK, EFHD1, DLGAP5, NEUROG2, CCK, PKD2L1, DACT1, BHLHE40, BUB1, EGR1, CXCL14, NSUN7, LPL, NHSL1, NT5E, LGI3, SLC12A5, TNNT2, THEMIS, TUBA1C, STK32B, CCBE1, KLF9, KCNK1, PAH, CX3CL1, CEBPB, GRAMD2B, CCNB2, PROM1, SV2B, ME1, IFIT1, MCM10, WIF1, PCSK1, CLMP, KRT222, HLF, MET, GPC2, NUSAP1, PPP1R17, TAC3, HSPB8, KLHL14, CRHBP, GPR158, XK, GJB6, KIF18A, LMNB1, CDK1, STXBP5L, NPPA, PACSIN1, TTC28, BACH2, NPR3, ITPKA, HSPA2, SLC60A1, DRAXIN, CSRP2, MOG, SMC4, LEMD1, VIP, HBG1, MEX3A, PCLAF, OMG, AQP4, MT1E, LIPG, COL3A1, SLC35F3, PLA2G5, EOMES, CLDN10, CD24, VASH2, PWWP3B, FBN3, TMSB15A, HSPB3, TAMALIN, IGSF3, WEE1, KCNS1, CRACD, RSPO2, RCAN2, RGS4, MN1, SMIM43, MYH11, PNLDC1, CHN1, ICAM5, PLAAT3, SNCAIP, RAMP1, CENPU, ETNPPL, BBOX1, KRT17, MRAP2, ZNF695, ALDOC, ZNF300, CPEB1, TESC, CRYAB, TMEM144, STYK1, TRHDE, COL24A1, BHLHE22, DGKB, GLRA2, SLC44A5, RAPGEF4, EVI2A, PMP2, HHATL, SEC14L5, NUF2, ARK2C, FOXM1, LPAR2, EGR3, TF, MT1M, GLDN, SSTR1, TEX29, CENPF, SPOCK2, BCAS1, KIF15, EZH2, NIPAL4, MKI67, SOX11, CDH9, SPARCL1, RBP7, OPALIN, NNAT, S100A8, IPCEF1, INSM1, SLA, PLLP, DAAM2, NTSR2, S1PR5, DPYSL3, ALDH1A1, SPOCK3, MOBP, YBX1, BCL2L2, FNBP1L, BIRC5, PHYHIP, PCDH20, TNFSF13B, GABRA1, HMGA2, NEFH, PPP1R14A, HJURP, CTXN3, PTX3, TUBA4A, VCAN
Column: Data_Sheet_2.xlsx-child-V2
Caption: PFC gene interaction with age, and to identify the peak period of PFC development. **Supplementary Table 1**  Click here for additional data file

Genes (78): CCNA2, GLI3, GPR158, TMEM125, KCNS1, IFIT2, PLP1, TESC, CENPF, CST3, NTSR2, STXBP5L, MAP7, AGT, CRH, DBNDD2, KRT17, NPPA, NIPAL4, PLLP, HSPA2, BCAS1, PCDH20, PACSIN1, ZNF300, CA11, DAAM2, EFHD1, TMEM144, HBG1, PXDN, MT1M, TF, MGP, CALB1, ALDH1A1, EVI2A, PPP1R14A, STAT4, CRYAB, RBP7, PLAAT3, XK, ERBB3, SLC31A2, TICRR, GABRA1, ERMN, PADI2, ASPA, COL1A1, OMG, FBN3, GRAMD2B, GABRG1, S1PR5, PMP2, BIRC5, MELK, MCM10, BBOX1, EPHX4, TAC3, GJB6, ME1, TNFSF13B, MOG, THBS4, TNNT2, TAMALIN, HHIP, YBX1, CRACD, KRT222, SLC5A11, AUTS2, RXFP1, CLDN10
Column: Data_Sheet_2.xlsx-10s-V1
Caption: PFC gene interaction with age, and to identify the peak period of PFC development. **Supplementary Table 1**  Click here for additional data file

Genes (75): ALDH1A1, PLAAT3, LGI3, CRYAB, OPALIN, MN1, MOG, MT1E, IFIT1, PPP1R14A, SOWAHA, NUSAP1, RBP7, BBOX1, HJURP, MYH11, TNNT2, PLP1, TMSB15A, TMEM144, NEFH, GLDN, EFHD1, KRT17, STXBP5L, GJB6, S1PR5, IGSF3, ERMN, HHATL, RGS4, CNDP1, STEAP2, ARK2C, MET, GABRA1, ITPKA, NTSR2, MEX3A, NIPAL4, CLDN10, AQP4, CD24, EGR3, COL3A1, PPP1R17, DAAM2, NHSL1, WIF1, TESC, CPM, TRHDE, KCNS1, THBS1, BCAS1, MOBP, TF, EVI2A, FNBP1L, PCLAF, ETNPPL, SLC44A5, THEMIS, RAPGEF4, SEC14L5, FOXM1, ZNF300, FBXO2, HSPB8, CRACDL, SLC60A1, VIP, HSPA2, MCM10, PADI2
Column: Data_Sheet_2.xlsx-10s-V2
Caption: PFC gene interaction with age, and to identify the peak period of PFC development. **Supplementary Table 1**  Click here for additional data file

Genes (28): MGP, GLI3, SLC5A11, TNNT2, ERMN, STAT4, KCNS1, HHIP, NTSR2, GJB6, PLAAT3, TF, SCN4B, BCAS1, ASPA, ERBB3, TMEM144, DBNDD2, HSPA2, PPP1R14A, CLDN10, PLLP, DAAM2, PLP1, CTXN3, AGT, TMEM125, SLC31A2
Column: Data_Sheet_2.xlsx-20s-V1
Caption: PFC gene interaction with age, and to identify the peak period of PFC development. **Supplementary Table 1**  Click here for additional data file

Genes (30): ETNPPL, TNNT2, MYH11, ASPA, NEFH, PLP1, NIPAL4, HSPA2, PPP1R14A, ERMN, KCNS1, EVI2A, MOG, GJB6, OPALIN, PLAAT3, PLLP, RBP7, WIF1, NTSR2, CRYAB, MOBP, BCAS1, GLDN, DBNDD2, CNDP1, TF, CLDN10, CPM, S1PR5
Column: Data_Sheet_2.xlsx-20s-V2
Caption: PFC gene interaction with age, and to identify the peak period of PFC development. **Supplementary Table 1**  Click here for additional data file

Genes (27): MT1G, DBNDD2, PPP1R14A, GLI3, TUBA1C, NTSR2, PLLP, CLDN10, AGT, SCN4B, ERBB3, BCAS1, HHIP, HSPA2, ERMN, PLP1, TNNT2, MT1M, TMEM125, SLC31A2, GJB6, SLC5A11, TMEM144, CTXN3, TF, ASPA, MOG
Column: Data_Sheet_2.xlsx-30s-V1
Caption: PFC gene interaction with age, and to identify the peak period of PFC development. **Supplementary Table 1**  Click here for additional data file

Genes (27): NTSR2, TF, ETNPPL, MOBP, GLDN, KCNS1, GJB6, CNDP1, ASPA, PPP1R14A, NIPAL4, DBNDD2, OPALIN, CRYAB, MT1E, HSPA2, MOG, CLDN10, WIF1, PLP1, S100A8, EVI2A, RBP7, ERMN, PLLP, S1PR5, PLAAT3
Column: Data_Sheet_2.xlsx-30s-V2
Caption: PFC gene interaction with age, and to identify the peak period of PFC development. **Supplementary Table 1**  Click here for additional data file

Genes (27): HHIP, SLC5A11, MT1M, MOG, BCAS1, PLP1, NTSR2, ERBB3, GLI3, GABRG1, AGT, ASPA, TNNT2, PLLP, TMEM125, MT1G, DBNDD2, CTXN3, SLC31A2, GJB6, CLDN10, HSPA2, PPP1R14A, TF, TMEM144, MGP, SCN4B
Column: Data_Sheet_2.xlsx-40s-V1
Caption: PFC gene interaction with age, and to identify the peak period of PFC development. **Supplementary Table 1**  Click here for additional data file

Genes (27): GLDN, AQP4, MT1M, TF, PLP1, CNDP1, PLAAT3, MOBP, ETNPPL, MYH11, TMEM125, CLDN10, PLLP, KCNS1, WIF1, DBNDD2, ERMN, NTSR2, MT1E, EVI2A, CRYAB, PPP1R14A, NIPAL4, RBP7, MOG, GJB6, HSPA2
Column: Data_Sheet_2.xlsx-40s-V2
Caption: PFC gene interaction with age, and to identify the peak period of PFC development. **Supplementary Table 1**  Click here for additional data file

Genes (25): MOG, GLI3, TMEM144, ASPA, MGP, SCN4B, CTXN3, PPP1R14A, AGT, TMEM125, BCAS1, ERBB3, MT1M, DBNDD2, NT5E, SLC5A11, STAT4, MT1G, SLC31A2, PLLP, NTSR2, CLDN10, GJB6, GABRG1, HSPA2
Column: Data_Sheet_2.xlsx-50s-V1
Caption: PFC gene interaction with age, and to identify the peak period of PFC development. **Supplementary Table 1**  Click here for additional data file

Genes (26): EVI2A, MT1E, MOBP, PLLP, CNDP1, MT1M, TMEM125, KCNS1, NIPAL4, PPP1R14A, TF, AQP4, WIF1, NTSR2, PLAAT3, GJB6, CLDN10, MOG, ETNPPL, HTR5A, RBP7, DBNDD2, THBS1, MYH11, PLP1, HHATL
Column: Data_Sheet_2.xlsx-50s-V2
Caption: PFC gene interaction with age, and to identify the peak period of PFC development. **Supplementary Table 1**  Click here for additional data file

Genes (20): NT5E, PLLP, ERBB3, CLDN10, GLI3, SLC5A11, SCN4B, MGP, AGT, MT1G, GJB6, PPP1R14A, GABRG1, TMEM125, CTXN3, STAT4, SLC31A2, NTSR2, DBNDD2, MT1M
Column: Data_Sheet_2.xlsx-60s-V1
Caption: PFC gene interaction with age, and to identify the peak period of PFC development. **Supplementary Table 1**  Click here for additional data file

Genes (20): NTSR2, MYH11, DBNDD2, NIPAL4, ETNPPL, TMEM125, MOG, PLLP, EVI2A, HHATL, MT1E, AQP4, RBP7, KCNS1, GJB6, CLDN10, WIF1, PPP1R14A, CNDP1, HTR5A
Column: Data_Sheet_2.xlsx-60s-V2
Caption: PFC gene interaction with age, and to identify the peak period of PFC development. **Supplementary Table 1**  Click here for additional data file

Paper: PMC7701309
